Paper: PMC3146524
Source: Rummagene, which extracts columns of genes from supplementary tables. Genes are given as human symbols even where the study used another organism, and not in the table's order.

Column: pone.0022989.s002.doc-0-Gene_Name
Caption: **Table S2**  The 61 abnormally expressed proteins (possible biomarkers) used to test the network-based method that were involved with various cancers.(DOC)  Click here for additional data file
Genes (60): CCL3 KRT10 CSF2 IL5 CTSB TNF TNFAIP6 HPN C1R GOLGA3 CTSA CTSZ MB CLSTN1 CCL5 KLK3 CA1 ERBB2 CEACAM5 RAP1A IGF2R IL12A PSCA ANXA5 GLB1 PLAT CXCL8 MCAM IFNG F13B TYMP IL2 PMEL YWHAE GAPDH DIDO1 NAXE SOD2 CSN1S1 CEACAM8 CD79A IL4 CHGA PFN1 MYDGF LAMB2 C1S TIMP2 CTSD SDCBP GDF15 TNC MBP MFGE8 THBS1 MIF MVP CHP2 KLK2 LGMN
